Gene lists read by software from the paper's tables and supplementary files (Rummagene). Names were converted to human gene symbols, whatever the organism studied; row order is not kept.

Genes (10): RAD21, PAX3, GATA1, NANOG, FGFR1, KLF4, SMC1A, CTCF, POLR2A, YY1
Column: 13059_2026_3948_MOESM2_ESM.xlsx-Table_S1-Unnamed_1

Genes (5): POLR2A, RAD21, CTCF, YY1, SMC1A
Column: 13059_2026_3948_MOESM2_ESM.xlsx-Table_S12-Unnamed_1

Paper: PMC12903630
